Paper: PMC12514221
Source: Rummagene, which extracts columns of genes from supplementary tables. Genes are given as human symbols even where the study used another organism, and not in the table's order.

Column: 44321_2025_302_MOESM1_ESM.xls-致病变异-Unnamed_1
Genes (16): MAPT, PRSS1, BBS4, EXT2, RNASEH2A, TRIM32, CRB1, CYP7B1, PPP2R3A, MTHFR, ASTN2, DST, PRF1, CDH23, DIABLO, GIGYF2
